Paper: PMC12823818
Source: Rummagene, which extracts columns of genes from supplementary tables. Genes are given as human symbols even where the study used another organism, and not in the table's order.

Column: fbinf-05-1690932.nxml-TABLE_2-Gene_name
Genes (10): NRIP1, CCZ1, PLOD2, SMAD2, CCZ1B, RNF13, C3, ITGAL, ATRNL1, MT-ND5

Column: Table7.docx-1-Gene_name; Table2.docx-0-Gene_name
Genes (21): GTF2I, CCZ1, PLOD2, SMAD2, MTCL1, SRSF4, SLC45A4, CCZ1B, ITGAL, ZBTB20, EGLN3, NRIP1, C3, ACVR2A, EXOC6B, FARSA, RNF13, DISC1, VMP1, ZMYM4, ATXN1

Column: Table7.docx-2-TIMMDC1; Table2.docx-1-TIMMDC1
Genes (24): FOXO3, ITFG2, CLK1, GDI2, TRPC1, STK39, SDF4, RBM47, CEP70, SAMD4A, EHBP1, GRHPR, RBM33, CCDC66, URI1, FAM53B, NPEPPS, SCNM1, RELB, PTPRM, KLHDC10, KMT2E, PDK1, HPCAL1

Column: Table7.docx-3-ARAP2; Table2.docx-2-ARAP2
Genes (7): PCSK6, RELL1, STK39, ZNF608, ARHGEF12, ZKSCAN1, CNN2
